Source: Rummagene, which extracts columns of genes from supplementary tables. Genes are given as human symbols even where the study used another organism, and not in the table's order.

Genes (45): SCGB3A2 BRCA2 RNF19A PDCD5 COL9A1 COL9A2 TGFB2 TNF HLA-G TRPV1 MUC7 COL9A3 TRPV4 EGFR AHSA1 MAPK1 PLA2G7 ADRB2 ANXA2 POLDIP2 HNMT CCL11 AIMP2 TLR6 CTNNB1 MPPE1 SYK IL13 ACTB MMP9 LCN2 RAG1 ALOX5 HMGB1 SSRP1 SEMA7A MAPK14 TACR1 SCN8A GRAP2 COMP SERPINE1 CYSLTR1 LGALS9 CRK
Column: ECAM2022-4749613.nxml--Gene_symbol
Caption: 6g54; CDK1, PDB: 6gu7; CUL7, PDB: 6o60; and PARP1, PDB: 7kkq. As shown in **Table 6**  Results of molecular dockingCDK1RACK1CUL7SIRT1CDK2NTRK1PARP1EZH2MAPK1

Genes (9): MAPK1 SIRT1 NTRK1 RACK1 CUL7 EZH2 PARP1 CDK2 CDK1
Column: ECAM2022-4749613.nxml--Gene
Caption: 6g54; CDK1, PDB: 6gu7; CUL7, PDB: 6o60; and PARP1, PDB: 7kkq. As shown in **Table 6**  Results of molecular dockingCDK1RACK1CUL7SIRT1CDK2NTRK1PARP1EZH2MAPK1

Paper: PMC8986377
